Paper: PMC11227471
Gene lists read by software from the paper's tables and supplementary files (Rummagene). Names were converted to human gene symbols, whatever the organism studied; row order is not kept.

Column: 418_2024_Article_2302.nxml-Table_1-Mammalian_homolog
Genes (7): EME1, FANCI, MRNIP, PCNA, POLH, RECQL4, RIF1
